Source: Rummagene, which extracts columns of genes from supplementary tables. Genes are given as human symbols even where the study used another organism, and not in the table's order.

Genes (22): ABCC6, AGMAT, AKR1C3, ANKS4B, APOB, C2orf72, CAMSAP3, CDK10, CYSTM1, DPP4, GABARAP, GLIS3, GLYCTK, HNF4A, LAMB1, LRRC31, PTPN3, SLC16A10, SLC29A4, TM4SF4, TMEM37, USH1C
Column: 41467_2021_22843_MOESM9_ESM.xlsx-Table_S4_Overlap_Downregulated-Genes; 41467_2021_22843_MOESM9_ESM.xlsx-Table_S4_Overlap_Downregulated-Symbol
Caption: downregulated in HNF1A+/T260M islets9 and in HNF1A+/− hESC-derived β-like cells10 (Fig. 3d). We found 3**4**  Supplementary Data 4

Genes (5): ANKS4B, GLIS3, HNF4A, TSPAN8, UGT2B4
Column: 41467_2021_22843_MOESM11_ESM.xlsx-5b-TM4SF4

Genes (6): ABHD15, GPR39, LAMA1, NRARP, PAK4, PDGFA
Column: 41467_2021_22843_MOESM11_ESM.xlsx-S7b-HNF1A; 41467_2021_22843_MOESM11_ESM.xlsx-S7d-HNF1A

Genes (373): AASS, ABCA10, ABCA13, ABCA8, ACOXL, ADAM12, ADAP2, ADCYAP1, ADGRG4, ADGRL2, AGBL4, AGTR1, AKAP19, ALCAM, ANGPT2, ANK2, ANKFN1, ANKRD18B, ANKRD45, ANKRD7, ANO5, ANTXR2, AOC1, APLNR, ARL17A, ARL17B, ARNT, ARRDC4, ASB2, ASCL1, ASTE1, ATP12A, ATP2B4, ATP8A1, ATRNL1, BAALC, BCO2, BKGD, BOC, C1QL3, C1orf162, C1orf21, C1orf54, C6orf163, C7, C8orf34, C9orf43, CA8, CABYR, CADM1, CALCA, CALCB, CALHM5, CATSPERE, CBFA2T2, CBLB, CBLN4, CCDC15, CCDC152, CCDC175, CCDC180, CCK, CCN4, CCT6B, CCZ1, CD96, CEACAM5, CEACAM6, CFAP251, CFH, CHRNA3, CHRNA5, CHRNB4, CLDN11, CLYBL, CNST, CNTN2, CNTN5, CNTNAP3B, CNTNAP4, COL24A1, COLGALT2, CPE, CPEB1, CPNE1, CPS1, CRABP1, CREB5, CREG2, CRHBP, CRYBA1, CRYBG3, CTXN2, CXCR4, CYP19A1, CYP4V2, CYRIA, DAPL1, DCHS2, DIO1, DIRAS2, DISC1, DMXL2, DNAH11, DNAH8, DNAJC15, DOCK10, DOCK5, DPP10, DPYD, DRC1, DRGX, DUSP26, EBF1, EDNRB, EEIG2, EFCAB13, EGLN3, EGR2, EHF, ELAVL4, ENPP1, EPB41L3, EPHA4, ERO1B, ESRRB, ETS1, ETV5, EYS, FABP3, FGF20, FMN1, FOXP2, FRMD3, FRMPD1, FRY, FRZB, FSBP, FSHR, GAS2L3, GCG, GDF7, GIN1, GPR156, GPR88, GREB1L, GREM1, GSAP, GYPC, HERC3, HK2, HOXA1, HOXA13, HOXA4, HOXC8, HS3ST3B1, HYCC1, IGFBP1, IGFN1, IGSF11, IL12A, INKA2, INSIG2, INSM1, IQCJ, IRAK3, IRAK4, ISL1, ISL2, ITIH2, KCNA4, KCNIP2, KCNJ12, KCNK17, KCNK9, KCNN2, KCNN3, KCNS2, KCTD16, KIZ, KLHL3, L1TD1, LAMA4, LEPR, LOXL4, LPAR3, LRMDA, LRRC39, LSM11, MAL, MAP10, MATN2, MCC, MCF2L2, MEGF11, MEIS1, MEOX1, MEOX2, MICB, MKX, MMRN1, MOXD1, MSTN, MTUS2, MXRA7, MYCBP2, MYH8, MYO16, MYOCD, NANOS1, NCALD, NECTIN3, NEFM, NEURL1B, NEUROD4, NIBAN1, NLRP3, NMRK1, NMUR2, NPFFR2, NPIPA5, NPIPB15, NR3C1, NRN1, NRSN1, NSF, NTRK1, NUTM2D, OSTF1, OTULINL, P2RX3, P2RY14, PAM, PAPOLB, PAPPA2, PAX9, PCBP3, PCDHA2, PCDHA4, PCDHA9, PCDHB8, PDE4B, PDE8B, PEAK1, PGM5, PID1, PLCXD3, PLXNA4, POTEE, POU3F2, POU4F1, PPP1R14C, PPP1R17, PPP1R3D, PPP4R4, PRDM14, PRDM8, PREX1, PREX2, PRKCE, PRKD1, PRKG1, PRL, PRTG, PRUNE2, PSMD5, PTPN13, PXK, PXMP4, QPCT, RAD54B, RAI14, RAPGEF5, RASGEF1B, RBM11, RBM20, RBMS3, REG1A, RFX4, RGL1, RGS9, RHBDL3, RHCE, ROBO3, RUNX1, RUNX3, RWDD2B, RYR2, RYR3, SALL1, SCHIP1, SCML4, SERPINB9, SERPINI1, SH2B3, SIM1, SIX1, SKAP2, SLC10A4, SLC12A1, SLC17A6, SLC22A3, SLC30A8, SLC35F3, SLC35G2, SLC39A8, SLC5A7, SLC9A9, SLITRK6, SMN1, SNCA, SORBS1, SPATA13, SPATA24, SPATA6L, SRR, SST, SSTR2, SSUH2, ST18, STAC, STON1-GTF2A1L, STUM, SV2B, SVIP, SYCP2, SYNM, SYNPR, TAF1A, TBX15, TCIM, TFCP2L1, TICRR, TIE1, TMC3, TMEFF2, TMEM176A, TMEM176B, TMEM273, TMOD1, TMTC1, TRIM61, TRMT9B, TSHR, TTC19, TTLL6, TUBA1C, TUNAR, TYW3, UBE2QL1, ULBP1, USP18, VIP, VSTM4, VSX1, VWDE, VXN, WBP4, WDR72, WDR93, WNT5A, XDH, XRRA1, ZFP36L1, ZMAT4, ZNF300, ZNF425, ZNF443, ZNF468, ZNF502, ZNF585A, ZNF585B, ZNF771
Column: 41467_2021_22843_MOESM7_ESM.xlsx-Table_S2_H126D_Upregulated_Gene-Genes
Caption: To evaluate the impact of HNF1A+/H1**2**  Supplementary Data 2

Genes (382): AASS, ABCA10, ABCA13, ABCA8, ACOXL, ADAM12, ADAP2, ADCYAP1, ADGRG4, ADGRL2, AGBL4, AGTR1, AKAP19, ALCAM, ANGPT2, ANK2, ANKFN1, ANKRD18B, ANKRD45, ANKRD7, ANO5, ANTXR2, APLNR, ARL17A, ARL17B, ARNT, ARRDC4, ASB2, ASCL1, ASTE1, ATP12A, ATP2B4, ATP8A1, ATRNL1, BAALC, BCO2, BKGD, BOC, C1QL3, C1orf162, C1orf21, C1orf54, C6orf163, C7, C8orf34, C9orf43, CA8, CABYR, CADM1, CALCA, CALCB, CALHM5, CATSPERE, CBFA2T2, CBLB, CBLN4, CCDC15, CCDC152, CCDC175, CCDC180, CCDC7, CCK, CCN4, CCT6B, CCZ1, CD96, CEACAM5, CEACAM6, CFAP251, CFH, CHRNA3, CHRNA5, CHRNB4, CLDN11, CLYBL, CNST, CNTN2, CNTN5, CNTNAP3B, CNTNAP4, COL24A1, COLGALT2, CPE, CPEB1, CPNE1, CPS1, CRABP1, CREB5, CREG2, CRHBP, CRYBA1, CRYBG3, CTXN2, CXCR4, CYP19A1, CYP4V2, CYRIA, DAPL1, DCHS2, DIO1, DIRAS2, DISC1, DMXL2, DNAH11, DNAH8, DNAJC15, DOCK10, DOCK5, DPP10, DPYD, DRC1, DRGX, DUSP26, EBF1, EDNRB, EEIG2, EFCAB13, EGLN3, EGR2, EHF, ELAVL4, ENPP1, EPB41L3, EPHA4, ERO1B, ESRRB, ETS1, ETV5, EYS, FABP3, FGF20, FMN1, FOXP2, FRMD3, FRMPD1, FRY, FRZB, FSBP, FSHR, GAS2L3, GCG, GDF7, GIN1, GPR156, GPR88, GREB1L, GREM1, GSAP, GYPC, HERC3, HK2, HOXA1, HOXA13, HOXA4, HOXC8, HS3ST3B1, HYCC1, IGFBP1, IGFN1, IGSF11, IL12A, INKA2, INSIG2, INSM1, IQCJ, IQCJ-SCHIP1, IRAK3, IRAK4, ISL1, ISL2, ITIH2, KCNA4, KCNIP2, KCNJ12, KCNK17, KCNK9, KCNN2, KCNN3, KCNS2, KCTD16, KIZ, KLHL3, L1TD1, LAMA4, LEPR, LIMS1, LOXL4, LPAR3, LRMDA, LRRC39, LSM11, MAL, MAP10, MATN2, MCC, MCF2L2, MEGF11, MEIS1, MEOX1, MEOX2, MICB, MKX, MMRN1, MOXD1, MSTN, MTUS2, MXRA7, MYCBP2, MYH8, MYO16, MYOCD, NANOS1, NBPF12, NBPF14, NBPF20, NCALD, NCBP3, NECTIN3, NEFM, NEURL1B, NEUROD4, NIBAN1, NLRP3, NMRK1, NMUR2, NPFFR2, NPIPB15, NR3C1, NRN1, NRSN1, NSF, NTRK1, NUTM2D, OSTF1, OTULINL, P2RX3, P2RY14, PAM, PAPOLB, PAPPA2, PAX9, PCBP3, PCDHA2, PCDHA4, PCDHA9, PCDHB8, PDE4B, PDE8B, PDK3, PEAK1, PGM5, PID1, PLCXD3, PLXNA4, POTEE, POU3F2, POU4F1, PPP1R14C, PPP1R17, PPP1R3D, PPP4R4, PRDM14, PRDM8, PREX1, PREX2, PRKCE, PRKD1, PRKG1, PRL, PRTG, PRUNE2, PSMD5, PTPN13, PXK, PXMP4, QPCT, RAD54B, RAI14, RAPGEF5, RASGEF1B, RBM11, RBM20, RBMS3, REG1A, RFX4, RGL1, RGS9, RHBDL3, RHCE, ROBO3, RUNX1, RUNX3, RWDD2B, RYR2, RYR3, SALL1, SCHIP1, SCML4, SERPINB9, SERPINI1, SH2B3, SIM1, SIX1, SKAP2, SLC10A4, SLC12A1, SLC17A6, SLC22A3, SLC30A8, SLC35F3, SLC35G2, SLC39A8, SLC5A7, SLC9A9, SLITRK6, SMN1, SNCA, SORBS1, SPATA13, SPATA24, SPATA6L, SRR, SST, SSTR2, SSUH2, ST18, STAC, STON1-GTF2A1L, STUM, SV2B, SVIP, SYCP2, SYNM, SYNPR, TAF1A, TBC1D7, TBX15, TCIM, TFCP2L1, TICRR, TIE1, TMC3, TMEFF2, TMEM176A, TMEM176B, TMEM273, TMOD1, TMTC1, TRIM61, TRMT9B, TSHR, TTC19, TTLL6, TUBA1C, TUNAR, TYW3, UBE2QL1, ULBP1, USP18, VIP, VSTM4, VSX1, VWDE, VXN, WBP4, WDR72, WDR93, WNT5A, XDH, XRRA1, ZFP36L1, ZMAT4, ZNF229, ZNF300, ZNF425, ZNF443, ZNF468, ZNF502, ZNF585A, ZNF585B, ZNF771, ZNG1F
Column: 41467_2021_22843_MOESM7_ESM.xlsx-Table_S2_H126D_Upregulated_Gene-Symbol
Caption: To evaluate the impact of HNF1A+/H1**2**  Supplementary Data 2

Genes (345): ABCA2, ABCA7, ABCB8, ABCC6, ACAP3, ACD, ACTL6B, ACTN4, AGPAT2, AIP, ALG10B, ALG12, ANAPC11, ANAPC2, ANXA4, APOL6, ARFGAP1, ARHGAP33, ARHGDIA, ARHGEF5, ARL2, ASPSCR1, ATAD3A, ATN1, ATP13A1, ATP1A3, ATP6V0E2, AURKAIP1, AXIN1, B4GALT2, BAIAP3, BCAR1, BCL3, BCL6, BCL9L, BIN1, BLVRB, BSG, BTBD2, C12orf57, C17orf107, CACFD1, CACNA1H, CAMSAP3, CAPN12, CAT, CC2D1A, CCS, CD320, CDC37, CDK10, CELF3, CHDH, CHID1, CHLSN, CHPF, CIB1, CIC, CKMT2, CLDN4, CLDN7, CLIP2, CLPP, COASY, CREB3L1, CST3, CTSD, CUL7, CXCL16, D2HGDH, DAGLA, DAPK3, DCT, DDX54, DDX60, DECR2, DENND2D, DGAT1, DLG4, DOK4, DPP4, DPP7, DSCAML1, DVL1, DYNC2I2, ECH1, EDF1, EEF1A2, EHD1, ELN, ELOF1, EPS8L2, FAM107A, FARSA, FASN, FASTK, FBLIM1, FBXO44, FBXW5, FKBP2, FLNB, FURIN, FZR1, GABRA2, GCGR, GCNT1, GCNT3, GDA, GHDC, GLIS2, GPNMB, GPRC5C, GPX2, GPX4, GRAMD1A, GRINA, GRM4, GRN, HDHD3, HGD, HIP1R, HNF4A, HSF4, IAPP, ICAM1, IDUA, INF2, INTS1, IQSEC3, IRF3, ISYNA1, ITGA3, ITPR3, JUNB, JUP, KAT2A, KCNQ2, KCTD12, KDELR3, KIFC3, KLC2, LAD1, LAMA5, LAMTOR2, LAMTOR4, LIPH, LLGL2, LMAN2, LRCH4, LRP1, LRP10, LRP5, LRRC14, LRRC34, LYPLA2, MAFA, MAMDC4, MAN1C1, MAN2B2, MAP1LC3A, MAP2K2, MAST1, MCOLN1, MED16, MED25, MFSD12, MIB2, MLST8, MMP15, MOSPD3, MRPS34, MST1, MUC13, MYBBP1A, MYG1, MYO18A, MYO1C, NACAD, NACC2, NAGA, NAPA, NAT14, NCDN, NDRG1, NDUFA3, NDUFV1, NFIC, NFIX, NHERF1, NMB, NME3, NMRAL1, NPC1L1, NR2F6, NUAK2, NUBP2, NUCB1, NUDT14, NUDT16L1, OBSCN, OLFM2, OSBPL7, OTUB1, PACS2, PAK4, PARP3, PCED1A, PCK1, PCK2, PCSK9, PDE3A, PEX6, PFKL, PGCKA1, PHPT1, PHYHIP, PIGQ, PIP5K1C, PKD1, PKDCC, PKN1, PLD1, PLD3, PLEC, PLEKHG6, PLOD3, PLXNB1, PLXNB2, PNKD, PNKP, PNPLA2, PNPLA6, POLR2L, PPFIA3, PPP1R12C, PPP6R1, PRDM16, PRDX2, PRDX5, PRKCSH, PRMT1, PRR12, PSD, PTDSS2, PTGFR, PTPN3, PTPRH, PTPRN2, RAB11B, RAB3A, RAI1, RALYL, RBFOX3, RBM47, RFNG, RFX1, RGS11, RHPN1, RNASEL, ROGDI, RPS6KA1, RPS9, RPTOR, RRBP1, RUVBL2, SACK1F, SBF1, SCAND1, SCRIB, SDF4, SEMA4B, SF3B5, SGK3, SGSH, SGSM3, SGTA, SH3GLB2, SHB, SHROOM1, SIPA1L3, SLC12A8, SLC12A9, SLC13A4, SLC25A1, SLC25A39, SLC29A4, SLC2A4RG, SLC35C1, SLC37A1, SLC38A10, SLC38A12, SLC44A3, SLC46A1, SLC4A4, SLC7A5, SNCB, SORBS3, SPATA20, SPHK2, SPPL2B, SPTBN2, SPTLC3, SSH3, ST14, TESK1, TFPT, TLN1, TM4SF4, TMEM129, TMEM141, TMEM150A, TMEM175, TMEM198, TMEM205, TMEM229B, TMEM37, TMEM59L, TNFRSF1A, TNRC18, TRAF2, TRIB3, TRIM28, TRMT2A, TRPM4, TTR, TUBGCP6, UBXN6, UGT8, UNC45A, UNC5B, USH1C, VEGFB, VPS18, VPS28, VPS51, WFS1, WWC1, YIF1A, ZBTB45, ZC3H3, ZMIZ2, ZNF574, ZNF775, ZNF784, ZSWIM8
Column: 41467_2021_22843_MOESM8_ESM.xlsx-Table_S3_Overlap_Downregulated-Ensembl; 41467_2021_22843_MOESM8_ESM.xlsx-Table_S3_Overlap_Downregulated-Symbol
Caption: found to be downregulated in HNF1A+/T260M islets9 and in HNF1A+/− hESC-derived β-like cells10 (Fig. **3**)  Supplementary Data 3

Genes (1500): AARD, ABCA2, ABCA7, ABCB8, ABCC2, ABCC3, ABCC6, ABCG2, ABHD12B, ABHD15, ABHD17A, ABHD8, ACADS, ACAP3, ACBD4, ACD, ACHE, ACOT1, ACOT11, ACSL5, ACTL6B, ACTN4, ADA2, ADAM15, ADAMTS16, ADAP1, ADCY2, ADCY5, ADGRB1, ADGRB2, ADGRD1, ADGRE5, ADGRG7, ADGRL1, ADRA2C, ADRM1, AFP, AGAP2, AGMAT, AGPAT2, AGR2, AGRN, AHDC1, AHNAK, AIFM2, AIP, AKR1B10, AKR1C3, AKR1D1, AKT1, ALDOB, ALG10B, ALG12, ALKBH4, ALKBH7, ALOX5, ALPK3, AMHR2, ANAPC11, ANAPC2, ANG, ANKRD13D, ANKRD29, ANKS4B, ANKUB1, ANO9, ANPEP, ANXA1, ANXA10, ANXA13, ANXA4, AP1M1, AP5Z1, APBA3, APBB1, APOA1, APOA2, APOB, APOC1, APOE, APOL4, APOL6, APOM, APRT, AQP1, ARFGAP1, ARHGAP18, ARHGAP27, ARHGAP33, ARHGAP45, ARHGAP8, ARHGDIA, ARHGDIG, ARHGEF16, ARHGEF18, ARHGEF4, ARHGEF5, ARL14, ARL2, ARMC5, ARMC6, ARRDC1, ARSA, ARSI, ARSJ, ASGR2, ASL, ASPH, ASPSCR1, ATAD3A, ATAD3B, ATG4D, ATN1, ATP13A1, ATP13A2, ATP1A2, ATP1A3, ATP2B2, ATP5F1D, ATP6V0D2, ATP6V0E2, ATP8B4, AURKAIP1, AXIN1, B3GALT4, B3GALT5, B3GAT3, B3GLCT, B3GNT2, B3GNT7, B4GALNT4, B4GALT2, BAD, BAIAP2, BAIAP3, BAK1, BBLN, BCAR1, BCAS1, BCL2L14, BCL3, BCL6, BCL9L, BET1L, BHLHE22, BIN1, BLNK, BLOC1S1, BLVRB, BNIP5, BRAT1, BRF1, BRI3, BRME1, BRMS1, BRSK1, BSG, BTBD2, BTN3A3, C12orf57, C16orf96, C17orf107, C19orf25, C1QL4, C1QTNF1, C1RL, C1orf115, C1orf159, C20orf204, C2CD4C, C2orf72, C6orf132, CA12, CA2, CA4, CA5A, CABLES2, CACFD1, CACNA1H, CACNG2, CACNG3, CACNG7, CACTIN, CADM4, CALCR, CALY, CAMSAP3, CAPN1, CAPN10, CAPN12, CAPN15, CARD11, CARD19, CARD6, CASP4, CAT, CAVIN1, CBLIF, CC2D1A, CCDC102A, CCDC106, CCDC107, CCDC124, CCDC157, CCDC24, CCDC40, CCDC68, CCDC74A, CCDC9, CCS, CD151, CD177, CD302, CD320, CD9, CDC37, CDC42EP1, CDC42EP2, CDH12, CDH17, CDH23, CDH24, CDHR3, CDK10, CDK18, CDK2AP2, CDKN1A, CDR2L, CDT1, CDX1, CDX2, CEBPD, CELF3, CENPB, CENPX, CEP170B, CERS1, CFAP91, CFTR, CHCHD10, CHD5, CHDH, CHID1, CHLSN, CHMP1A, CHMP6, CHPF, CHST3, CHSY3, CHTF18, CIAO2B, CIB1, CIC, CIMIP1, CIMIP2B, CIMIP6, CITED4, CKB, CKMT1B, CKMT2, CLASRP, CLCN7, CLDN1, CLDN19, CLDN3, CLDN4, CLDN5, CLDN7, CLIP2, CLPP, CLTB, CLUH, CNN1, COASY, COL11A2, COL17A1, COL18A1, COL19A1, COL2A1, COL6A2, COL7A1, COL9A2, COPE, CORO1A, CORO1B, CORO7, CPLANE2, CPM, CPSF1, CPTP, CPXM2, CRB3, CREB3L1, CRELD2, CRIP2, CROCC, CRYBG2, CSDC2, CSF1R, CSK, CST1, CST3, CTSC, CTSD, CTSE, CTSH, CTU2, CTXN1, CUEDC2, CUL7, CXCL14, CXCL16, CXCL5, CYBA, CYBC1, CYC1, CYP1A1, CYP24A1, CYP2C18, CYP2C19, CYP2C9, CYP51A1, CYSTM1, CYTL1, D2HGDH, DAGLA, DAPK3, DBNDD1, DCAF15, DCDC2, DCHS1, DCT, DDX49, DDX54, DDX60, DEAF1, DECR2, DENND2D, DENND6B, DEPDC7, DGAT1, DGCR6L, DGKQ, DGKZ, DHX37, DIO2, DIO3, DIPK1B, DLG4, DLGAP3, DLK2, DMPK, DMRTA2, DMTN, DNAAF3, DNAAF4, DNAH3, DNAJC22, DOK4, DPEP1, DPM3, DPP4, DPP7, DPP9, DPYS, DRAM1, DRC11, DSC3, DSCAML1, DUOX2, DUS3L, DUSP5, DVL1, DYNC2I2, DYRK1B, E4F1, EBF4, ECE2, ECEL1, ECH1, ECHDC2, ECI1, ECSIT, EDF1, EDN1, EEF1A2, EEF1D, EGFL7, EHD1, EIF2S3B, EIF3G, EIF6, ELFN1, ELMO3, ELN, ELOB, ELOF1, ELOVL7, EMC9, EME2, EML2, EMX2, ENDOG, ENHO, EOMES, EPAS1, EPHA1, EPHA2, EPHB3, EPHB6, EPN1, EPS8L2, EPS8L3, ERAP2, ERMN, ESPN, ESRRA, ETHE1, ETV4, EVI5L, EXOC1L, EXOSC4, EXOSC5, F12, F2, F2RL1, F5, FAAH, FAAP100, FABP1, FAM107A, FAM135B, FAM162B, FAM171A2, FAM174C, FAM181B, FAM234A, FAM89B, FAR2, FARSA, FASN, FASTK, FBLIM1, FBN3, FBXL15, FBXL19, FBXL6, FBXO2, FBXO44, FBXW5, FBXW9, FCHO1, FCSK, FER1L6, FEZF1, FEZF2, FGA, FGB, FGD3, FGF17, FGFR3, FGFR4, FGG, FHIP2B, FHL3, FILIP1L, FIS1, FKBP2, FKBP8, FLNB, FLNC, FLYWCH1, FLYWCH2, FMO5, FNDC10, FOXQ1, FRMD8, FRS3, FSCN1, FSD1, FURIN, FUT4, FZD4, FZR1, G6PC3, GABARAP, GABRA2, GABRG1, GABRG3, GADD45GIP1, GAL3ST3, GALE, GALK1, GALNT12, GALNT5, GAMT, GAS6, GASK1B, GATA5, GATM, GBP1, GBP3, GCGR, GCNT1, GCNT2, GCNT3, GDA, GDF15, GDF5, GET3, GFUS, GHDC, GIPC1, GLIS2, GLIS3, GLP1R, GLRA3, GLYATL2, GLYCTK, GNA11, GNB2, GPAA1, GPAT3, GPC1, GPNMB, GPR137, GPR160, GPR39, GPRC5A, GPRC5C, GPS1, GPSM1, GPX2, GPX4, GRAMD1A, GRB7, GRIK3, GRIK5, GRIN1, GRINA, GRK6, GRM4, GRN, GSDMD, GSTA2, GSTO1, GSTP1, GUCY2C, GUK1, H1-10, H1-4, H2AC25, H2BC26, H3C13, H4C11, H4C16, HABP2, HAGH, HAGHL, HAPLN1, HAVCR1, HDHD3, HEG1, HELZ2, HES4, HEXIM2, HGD, HHEX, HHLA2, HIP1R, HKDC1, HLA-A, HLA-C, HLA-DPA1, HLA-DPB1, HLA-DQB1, HLA-DRB1, HLA-DRB5, HMBS, HMGCS2, HMOX1, HNF4A, HNF4G, HOMER3, HOXB7, HPGD, HR, HRAS, HSD11B1L, HSD11B2, HSD17B2, HSF4, HSPA1A, HSPB1, HSPBP1, HTR1B, HTR1E, HYAL2, IAH1, IAPP, ICAM1, ID2, IDUA, IER3, IFI27, IFITM1, IFITM2, IGFBP6, IGFBP7, IGSF23, IGSF9, IHH, IKZF1, IL17RE, IL18, IL32, IL33, IL4R, IL6R, INF2, INO80B, INSM2, INTS1, INTS11, IQSEC3, IRF1, IRF2BP1, IRF3, IRF8, IRX1, IRX2, IRX3, IRX4, IRX6, ISLR2, ISOC2, ISX, ISYNA1, ITGA3, ITGA8, ITGB4, ITGB5, ITPR3, JADE2, JMJD8, JUNB, JUP, KAT2A, KATNB1, KAZALD1, KCNJ13, KCNK1, KCNQ2, KCTD12, KCTD13, KCTD17, KDELR3, KEL, KIF1A, KIF1C, KIFC2, KIFC3, KITLG, KLC2, KLHDC8B, KLHL17, KLHL25, KLHL35, KRT20, LAD1, LAMA1, LAMA3, LAMA5, LAMB1, LAMB2, LAMTOR2, LAMTOR4, LBX1, LCN15, LCT, LGALS2, LGALS3, LGALS3BP, LGALS4, LGR6, LHX5, LIMD2, LIPE, LIPH, LLGL1, LLGL2, LMAN2, LMF1, LMF2, LMNA, LMNB2, LMTK1, LMTK3, LONP1, LRAT, LRCH4, LRFN4, LRP1, LRP10, LRP3, LRP5, LRRC14, LRRC24, LRRC31, LRRC32, LRRC34, LRRC45, LRRC73, LRRC75B, LRRIQ3, LRRN2, LRWD1, LSM7, LSR, LTBR, LY6H, LY75, LYPD1, LYPLA2, LYZ, LZTS2, MAB21L1, MAD1L1, MAFA, MALL, MALRD1, MAMDC4, MAN1C1, MAN2B2, MAP1LC3A, MAP1S, MAP2K2, MAP3K10, MAPK8IP3, MARCHF3, MARCHF4, MAST1, MBD3, MCOLN1, MCRIP1, MED16, MED25, MEGF10, MEIS3, MEP1A, MERTK, METRN, METTL26, MFAP2, MFGE8, MFSD12, MGAM, MGAM2, MGAT4B, MGLL, MGST2, MIB2, MICAL2, MICALL2, MICOS13, MIDN, MIF, MIGA2, MIIP, MISP, MLLT1, MLST8, MMP1, MMP10, MMP11, MMP14, MMP15, MMP17, MMP24OS, MOSPD3, MPG, MPND, MPST, MPV17L, MRPL4, MRPL54, MRPS12, MRPS2, MRPS34, MS4A8, MSRB1, MST1, MTSS2, MUC13, MUCL3, MVB12A, MVP, MXRA8, MYBBP1A, MYBPC1, MYG1, MYH7, MYH9, MYL3, MYL5, MYL9, MYO18A, MYO1C, MYOF, MYRF, MZT2A, MZT2B, NAA38, NAA80, NACAD, NACC1, NACC2, NAGA, NAGLU, NAGPA, NAIP, NANOS3, NAPA, NAT14, NCAPH2, NCDN, NCLN, NDOR1, NDRG1, NDRG2, NDUFA11, NDUFA13, NDUFA3, NDUFB7, NDUFS6, NDUFS7, NDUFS8, NDUFV1, NECTIN2, NELFA, NELFB, NEURL4, NFIC, NFIX, NHERF1, NIBAN2, NICOL1, NINJ1, NIPAL1, NKD2, NMB, NME3, NMI, NMNAT3, NMRAL1, NOC2L, NOG, NOS1, NOS2, NOSIP, NOTCH3, NOTCH4, NPC1L1, NPDC1, NPY2R, NQO1, NR2C2AP, NR2E1, NR2F6, NRARP, NRXN2, NTHL1, NTMT1, NTN4, NTS, NUAK2, NUBP2, NUCB1, NUDT1, NUDT13, NUDT14, NUDT16L1, NUDT22, NYAP1, OBSCN, OLFM2, OPLAH, OSBPL5, OSBPL7, OSR2, OTUB1, OTX1, OVOL1, OXLD1, PACS2, PAFAH1B3, PAK4, PALM, PAQR4, PARD6A, PARP10, PARP3, PAX5, PAXX, PC, PCDH7, PCDHA10, PCDHA6, PCDHGB4, PCED1A, PCK1, PCK2, PCNX3, PCOLCE, PCSK5, PCSK9, PCYT2, PDE1A, PDE3A, PDGFA, PDGFB, PDZD7, PET100, PEX16, PEX6, PFKL, PGAP6, PGCKA1, PGGHG, PGLS, PHETA1, PHETA2, PHLDA3, PHPT1, PHYHIP, PICK1, PIDD1, PIEZO1, PIGQ, PIN1, PINLYP, PINX1, PIP5K1B, PIP5K1C, PITPNM1, PITX1, PITX2, PKD1, PKDCC, PKN1, PKP3, PLA2G12B, PLAAT5, PLAT, PLAUR, PLCD3, PLD1, PLD3, PLEC, PLEKHA4, PLEKHG4, PLEKHG5, PLEKHG6, PLEKHH3, PLEKHJ1, PLOD3, PLPP2, PLPPR3, PLTP, PLXNB1, PLXNB2, PMCH, PMM1, PNKD, PNKP, PNMA8B, PNPLA2, PNPLA6, PNRC2, POLD1, POLR2E, POLR2J, POLR2L, POLRMT, POTEF, PPARGC1B, PPFIA3, PPL, PPP1R12C, PPP1R16A, PPP1R35, PPP1R37, PPP6R1, PRAME, PRDM1, PRDM16, PRDX2, PRDX5, PRKAR1B, PRKCSH, PRMT1, PRND, PRR12, PRR15L, PRR29, PRR36, PRR5, PRRT2, PRSS22, PRSS35, PRSS8, PSD, PSMB8, PSMG3, PSTPIP2, PTAFR, PTCD1, PTDSS2, PTGER4, PTGES2, PTGFR, PTK2B, PTOV1, PTPN3, PTPN5, PTPRH, PTPRN2, PUF60, PUS1, PVR, PWP2, PXDC1, PYCR1, PYCR3, QNG1, QSOX1, RAB11B, RAB27B, RAB37, RAB3A, RAB3IL1, RAB40C, RABAC1, RABL6, RAC3, RAI1, RALYL, RAMP1, RANGAP1, RASEF, RASGRP2, RASGRP3, RASSF7, RBFOX3, RBM42, RBM47, RBP4, RCN3, REEP4, REEP6, REG4, RELB, RELL2, RELN, REM2, REXO1, RFNG, RFTN1, RFX1, RGPD2, RGS11, RHBDD2, RHBDD3, RHBDF1, RHOD, RHOF, RHOH, RHOT2, RHPN1, RHPN2, RIPK4, RLN2, RMI2, RNASE1, RNASEL, RNF123, RNF126, RNH1, RNPEPL1, ROGDI, RPE65, RPH3A, RPL35, RPL36, RPL8, RPS10, RPS19BP1, RPS28, RPS6KA1, RPS6KA4, RPS9, RPTOR, RPUSD1, RRBP1, RRP12, RRP7A, RRP9, RSPH1, RSPH9, RSPO3, RTP1, RUVBL2, S100A10, S100A14, S100A16, S100A9, S100P, SAC3D1, SACK1F, SACK1G, SAG, SAMD11, SAMD14, SAMD9, SAMHD1, SART1, SBF1, SBK1, SBSPON, SCAMP4, SCAND1, SCN4B, SCRIB, SCUBE2, SCYL1, SDF2L1, SDF4, SELENOH, SELENOM, SELENON, SELENOO, SELENOP, SEMA3A, SEMA3B, SEMA3E, SEMA4B, SEMA6B, SEPTIN5, SERINC2, SERPINB1, SERTAD1, SETD9, SEZ6, SF3A2, SF3B5, SFRP4, SFRP5, SGK1, SGK3, SGSH, SGSM3, SGTA, SH2B2, SH3GL1, SH3GLB2, SH3TC1, SHANK3, SHARPIN, SHB, SHD, SHFL, SHH, SHISA4, SHISAL1, SHROOM1, SHROOM3, SI, SIGIRR, SIK1, SIPA1L3, SIRT6, SLC10A2, SLC12A5, SLC12A7, SLC12A8, SLC12A9, SLC13A4, SLC16A10, SLC17A4, SLC17A7, SLC17A8, SLC17A9, SLC19A3, SLC22A17, SLC25A1, SLC25A39, SLC26A3, SLC26A6, SLC27A3, SLC27A4, SLC27A5, SLC27A6, SLC29A4, SLC2A14, SLC2A4RG, SLC2A8, SLC30A10, SLC33A2, SLC34A2, SLC35C1, SLC37A1, SLC38A10, SLC38A12, SLC39A12, SLC39A13, SLC39A5, SLC3A1, SLC43A2, SLC44A3, SLC44A4, SLC45A1, SLC46A1, SLC4A2, SLC4A3, SLC4A4, SLC51B, SLC52A2, SLC5A5, SLC68A1, SLC6A20, SLC6A9, SLC75A1, SLC7A5, SLC7A7, SLC9A1, SLCO1C1, SLCO2A1, SLCO2B1, SLFN11, SLX9, SMAD6, SMAD7, SMIM24, SMIM29, SMN2, SMTN, SNAI1, SNAPC2, SNAPC4, SNCB, SOAT2, SORBS3, SOSTDC1, SOX17, SPATA20, SPATA2L, SPATC1L, SPHK2, SPHKAP, SPINDOC, SPINK1, SPMIP6, SPPL2B, SPRN, SPSB3, SPTBN2, SPTLC3, SQSTM1, SSH3, SSNA1, ST14, ST6GALNAC2, STAP2, STEAP1, STEAP3, STING1, STK11IP, STMND1, STOM, STOML1, STRN4, STUB1, STX3, SULT1A2, SULT1B1, SULT1C4, SULT1E1, SULT2A1, SUN2, SYNGR2, SYT10, SYT5, SYTL2, TAF6L, TAGLN, TAP1, TAP2, TAPBP, TBC1D10A, TBL3, TBR1, TBX3, TCEA2, TCERG1L, TCF24, TCN1, TDO2, TDRD15, TEDC2, TELO2, TENT5B, TEPSIN, TESK1, TESK2, TEX26, TF, TFAP2C, TFF1, TFF2, TFPI, TFPT, TGIF1, THAP4, THOC6, THOP1, THRB, THTPA, TIGD3, TIGD5, TINAGL1, TINCR, TLCD3B, TLE6, TLL1, TLN1, TLR3, TLR4, TM4SF1, TM4SF4, TMEM115, TMEM129, TMEM139, TMEM141, TMEM150A, TMEM151B, TMEM160, TMEM161A, TMEM175, TMEM179, TMEM196, TMEM198, TMEM205, TMEM222, TMEM229A, TMEM229B, TMEM250, TMEM259, TMEM37, TMEM39B, TMEM51, TMEM59L, TMEM88, TMEM94, TMPRSS2, TMPRSS5, TMT1B, TMUB1, TNFAIP2, TNFRSF11A, TNFRSF11B, TNFRSF12A, TNFRSF1A, TNFRSF25, TNFRSF9, TNFSF4, TNNC1, TNNI3, TNRC18, TNS2, TNXB, TOE1, TOMM40, TP53I13, TP73, TPD52L1, TPPP3, TPRA1, TPRN, TRAF2, TRAF7, TRAPPC14, TRAPPC6A, TREX1, TRH, TRIB3, TRIM22, TRIM28, TRIM46, TRIP6, TRMT1, TRMT2A, TRPM4, TRPM6, TRPV6, TSKU, TSPAN15, TSPAN4, TSPAN8, TSPOAP1, TSSC4, TST, TTLL12, TTR, TTYH1, TTYH3, TUBB4B, TUBGCP6, TWF2, TXK, TYR, TYRO3, TYRP1, U2AF2, UACA, UBALD1, UBALD2, UBE2S, UBTD1, UBXN6, UGT2B11, UGT2B15, UGT2B17, UGT2B4, UGT3A1, UGT8, UNC45A, UNC5A, UNC5B, URAD, USE1, USH1C, VAX1, VEGFB, VGF, VILL, VPS18, VPS28, VPS51, VPS9D1, VSIR, VSTM2L, VTN, VWF, WDR18, WDR24, WDR38, WDR97, WFIKKN2, WFS1, WNT11, WNT7B, WTIP, WWC1, YDJC, YIF1A, YIF1B, ZBTB12, ZBTB17, ZBTB45, ZBTB48, ZBTB7B, ZC3H12A, ZC3H3, ZDHHC1, ZFPL1, ZMAT5, ZMIZ2, ZMYND10, ZMYND12, ZNF205, ZNF280A, ZNF335, ZNF358, ZNF362, ZNF385B, ZNF408, ZNF513, ZNF574, ZNF593, ZNF598, ZNF646, ZNF653, ZNF681, ZNF718, ZNF775, ZNF784, ZNF787, ZSWIM8, ZYG11A, ZYX
Column: 41467_2021_22843_MOESM6_ESM.xlsx-Table_S1_H126D_Downregulated_Ge-Ensembl
Caption: To evaluate the impact of HNF**1**  Supplementary Data 1

Paper: PMC8149827 (part 1 of 2)
